Paper: PMC8636173 (part 7 of 7)
Source: Rummagene, which extracts columns of genes from supplementary tables. Genes are given as human symbols even where the study used another organism, and not in the table's order.

Column: mmc4.xlsx-Data_file_S3_tab_1-Unnamed_308
Caption: compared with mock controls and safe vector designs (Figures 2E, 2F, 2H, and 2I; **Table S3**)  Table S3. GSEA results for the 106 custom gene sets related to hematopoiesis and leukemia
Genes (6): CDKN3 DGKD HES1 IKBKE KDM5B LAPTM5

Column: mmc4.xlsx-Data_file_S3_tab_1-Unnamed_309
Caption: compared with mock controls and safe vector designs (Figures 2E, 2F, 2H, and 2I; **Table S3**)  Table S3. GSEA results for the 106 custom gene sets related to hematopoiesis and leukemia
Genes (7): BUB1B CD2AP DOCK4 ENO2 HPS5 IPO11 NCOA4

Column: mmc4.xlsx-Data_file_S3_tab_1-Unnamed_310
Caption: compared with mock controls and safe vector designs (Figures 2E, 2F, 2H, and 2I; **Table S3**)  Table S3. GSEA results for the 106 custom gene sets related to hematopoiesis and leukemia
Genes (6): GATM HNRNPAB PNRC1 RNF167 TMEM131L USP39

Column: mmc4.xlsx-Data_file_S3_tab_1-Unnamed_311
Caption: compared with mock controls and safe vector designs (Figures 2E, 2F, 2H, and 2I; **Table S3**)  Table S3. GSEA results for the 106 custom gene sets related to hematopoiesis and leukemia
Genes (6): APOB CCN2 FADS3 KHDRBS3 SLC43A1 SNRPD1

Column: mmc4.xlsx-Data_file_S3_tab_1-Unnamed_312
Caption: compared with mock controls and safe vector designs (Figures 2E, 2F, 2H, and 2I; **Table S3**)  Table S3. GSEA results for the 106 custom gene sets related to hematopoiesis and leukemia
Genes (7): CAMK2B CRADD MBLAC2 NME4 SCRN1 SEL1L3 TLL2

Column: mmc4.xlsx-Data_file_S3_tab_1-Unnamed_313
Caption: compared with mock controls and safe vector designs (Figures 2E, 2F, 2H, and 2I; **Table S3**)  Table S3. GSEA results for the 106 custom gene sets related to hematopoiesis and leukemia
Genes (7): BMP7 FOXC1 GALR3 MAP2K5 MAST4 PALLD RAB34

Column: mmc4.xlsx-Data_file_S3_tab_1-Unnamed_314
Caption: compared with mock controls and safe vector designs (Figures 2E, 2F, 2H, and 2I; **Table S3**)  Table S3. GSEA results for the 106 custom gene sets related to hematopoiesis and leukemia
Genes (7): AKR1C3 BRIX1 BTAF1 GSTM1 PLXND1 PRKCQ THSD1

Column: mmc4.xlsx-Data_file_S3_tab_1-Unnamed_315
Caption: compared with mock controls and safe vector designs (Figures 2E, 2F, 2H, and 2I; **Table S3**)  Table S3. GSEA results for the 106 custom gene sets related to hematopoiesis and leukemia
Genes (7): ARHGEF6 ATP6V0E2 EEF1E1 EPHA8 GCSH NFE2 PVR

Column: mmc4.xlsx-Data_file_S3_tab_1-Unnamed_316
Caption: compared with mock controls and safe vector designs (Figures 2E, 2F, 2H, and 2I; **Table S3**)  Table S3. GSEA results for the 106 custom gene sets related to hematopoiesis and leukemia
Genes (7): ARHGEF12 CD99 COQ3 ERP29 SHANK3 SLC16A4 ZNF273

Column: mmc4.xlsx-Data_file_S3_tab_1-Unnamed_317
Caption: compared with mock controls and safe vector designs (Figures 2E, 2F, 2H, and 2I; **Table S3**)  Table S3. GSEA results for the 106 custom gene sets related to hematopoiesis and leukemia
Genes (7): APEX1 CD79B CDK14 CLEC16A FN3K PREX2 TP53

Column: mmc4.xlsx-Data_file_S3_tab_1-Unnamed_318
Caption: compared with mock controls and safe vector designs (Figures 2E, 2F, 2H, and 2I; **Table S3**)  Table S3. GSEA results for the 106 custom gene sets related to hematopoiesis and leukemia
Genes (6): AKR1C3 FZD6 GRB2 MNAT1 NOTCH3 RAD23B

Column: mmc4.xlsx-Data_file_S3_tab_1-Unnamed_319
Caption: compared with mock controls and safe vector designs (Figures 2E, 2F, 2H, and 2I; **Table S3**)  Table S3. GSEA results for the 106 custom gene sets related to hematopoiesis and leukemia
Genes (5): ARID4A KLHL35 LRRC8E NUP50 WDR77

Column: mmc4.xlsx-Data_file_S3_tab_1-Unnamed_320
Caption: compared with mock controls and safe vector designs (Figures 2E, 2F, 2H, and 2I; **Table S3**)  Table S3. GSEA results for the 106 custom gene sets related to hematopoiesis and leukemia
Genes (5): ACAD8 ACOT13 RAB13 RPL23A UBN1

Column: mmc4.xlsx-Data_file_S3_tab_1-Unnamed_321
Caption: compared with mock controls and safe vector designs (Figures 2E, 2F, 2H, and 2I; **Table S3**)  Table S3. GSEA results for the 106 custom gene sets related to hematopoiesis and leukemia
Genes (6): LAPTM5 MRPL11 RASGRP2 SLC16A9 STX17 USP8

Column: mmc4.xlsx-Data_file_S3_tab_1-Unnamed_322
Caption: compared with mock controls and safe vector designs (Figures 2E, 2F, 2H, and 2I; **Table S3**)  Table S3. GSEA results for the 106 custom gene sets related to hematopoiesis and leukemia
Genes (6): CAVIN2 FBXL5 NARS1 STARD8 TOP2A TUBB3

Column: mmc4.xlsx-Data_file_S3_tab_1-Unnamed_323
Caption: compared with mock controls and safe vector designs (Figures 2E, 2F, 2H, and 2I; **Table S3**)  Table S3. GSEA results for the 106 custom gene sets related to hematopoiesis and leukemia
Genes (6): CDKN3 NFIX SERPINH1 SLC1A1 STAT4 TNFRSF1A

Column: mmc4.xlsx-Data_file_S3_tab_1-Unnamed_324
Caption: compared with mock controls and safe vector designs (Figures 2E, 2F, 2H, and 2I; **Table S3**)  Table S3. GSEA results for the 106 custom gene sets related to hematopoiesis and leukemia
Genes (6): GPRC5B ICA1 NFKB1 SAC3D1 STOML2 WFS1

Column: mmc4.xlsx-Data_file_S3_tab_1-Unnamed_325
Caption: compared with mock controls and safe vector designs (Figures 2E, 2F, 2H, and 2I; **Table S3**)  Table S3. GSEA results for the 106 custom gene sets related to hematopoiesis and leukemia
Genes (6): AFDN AQP1 CCNB2 CD1C RNASE2 ZNF254

Column: mmc4.xlsx-Data_file_S3_tab_1-Unnamed_326
Caption: compared with mock controls and safe vector designs (Figures 2E, 2F, 2H, and 2I; **Table S3**)  Table S3. GSEA results for the 106 custom gene sets related to hematopoiesis and leukemia
Genes (5): CAST CHAC2 DUSP14 MCM4 PDXP

Column: mmc4.xlsx-Data_file_S3_tab_1-Unnamed_327
Caption: compared with mock controls and safe vector designs (Figures 2E, 2F, 2H, and 2I; **Table S3**)  Table S3. GSEA results for the 106 custom gene sets related to hematopoiesis and leukemia
Genes (6): BICD1 CKS2 CYP4A11 ECI1 HTRA2 SDC4

Column: mmc4.xlsx-Data_file_S3_tab_1-Unnamed_329
Caption: compared with mock controls and safe vector designs (Figures 2E, 2F, 2H, and 2I; **Table S3**)  Table S3. GSEA results for the 106 custom gene sets related to hematopoiesis and leukemia
Genes (6): BCL6 PDCD2 PSMA5 TLN2 TRIM44 TRIO

Column: mmc4.xlsx-Data_file_S3_tab_1-Unnamed_330
Caption: compared with mock controls and safe vector designs (Figures 2E, 2F, 2H, and 2I; **Table S3**)  Table S3. GSEA results for the 106 custom gene sets related to hematopoiesis and leukemia
Genes (6): GMPR LGI1 NAAA SELENBP1 SPAG5 SPART

Column: mmc4.xlsx-Data_file_S3_tab_1-Unnamed_331
Caption: compared with mock controls and safe vector designs (Figures 2E, 2F, 2H, and 2I; **Table S3**)  Table S3. GSEA results for the 106 custom gene sets related to hematopoiesis and leukemia
Genes (5): ABCA1 APOB FTO PDPN SIPA1L3

Column: mmc4.xlsx-Data_file_S3_tab_1-Unnamed_332
Caption: compared with mock controls and safe vector designs (Figures 2E, 2F, 2H, and 2I; **Table S3**)  Table S3. GSEA results for the 106 custom gene sets related to hematopoiesis and leukemia
Genes (5): BCL2 DBNDD2 KRR1 NBL1 POLD1

Column: mmc4.xlsx-Data_file_S3_tab_1-Unnamed_333
Caption: compared with mock controls and safe vector designs (Figures 2E, 2F, 2H, and 2I; **Table S3**)  Table S3. GSEA results for the 106 custom gene sets related to hematopoiesis and leukemia
Genes (6): CD74 DHX34 DTL EMID1 GBP2 VAMP5

Column: mmc4.xlsx-Data_file_S3_tab_1-Unnamed_334
Caption: compared with mock controls and safe vector designs (Figures 2E, 2F, 2H, and 2I; **Table S3**)  Table S3. GSEA results for the 106 custom gene sets related to hematopoiesis and leukemia
Genes (6): ELK3 MYH14 PAPPA2 SINHCAF SLC4A7 TGOLN2

Column: mmc4.xlsx-Data_file_S3_tab_1-Unnamed_335
Caption: compared with mock controls and safe vector designs (Figures 2E, 2F, 2H, and 2I; **Table S3**)  Table S3. GSEA results for the 106 custom gene sets related to hematopoiesis and leukemia
Genes (5): ADSL EGR3 GYPC IVD PRR16

Column: mmc4.xlsx-Data_file_S3_tab_1-Unnamed_336
Caption: compared with mock controls and safe vector designs (Figures 2E, 2F, 2H, and 2I; **Table S3**)  Table S3. GSEA results for the 106 custom gene sets related to hematopoiesis and leukemia
Genes (5): ALG10B HLX NUP210 SLC16A5 SQLE

Column: mmc4.xlsx-Data_file_S3_tab_1-Unnamed_337
Caption: compared with mock controls and safe vector designs (Figures 2E, 2F, 2H, and 2I; **Table S3**)  Table S3. GSEA results for the 106 custom gene sets related to hematopoiesis and leukemia
Genes (5): ACTN2 ADGRG2 HFE LYN NRBP2

Column: mmc4.xlsx-Data_file_S3_tab_1-Unnamed_339
Caption: compared with mock controls and safe vector designs (Figures 2E, 2F, 2H, and 2I; **Table S3**)  Table S3. GSEA results for the 106 custom gene sets related to hematopoiesis and leukemia
Genes (5): CELF5 CSTB ITGA7 PRNP RPL34

Column: mmc4.xlsx-Data_file_S3_tab_1-Unnamed_345
Caption: compared with mock controls and safe vector designs (Figures 2E, 2F, 2H, and 2I; **Table S3**)  Table S3. GSEA results for the 106 custom gene sets related to hematopoiesis and leukemia
Genes (5): GALNT4 QKI RBM3 RNASE1 SLC44A1

Column: mmc3.xlsx-Data_file_S2_tab_1-Unnamed_18
Caption: Figure S1A. The most consistently dysregulated genes (absolute log2FC > 1.0, Padj. < 10−5; **Table S2**)  Table S2. “limma”-output of top differentially expressed probes for all contrasts
Genes (576): ABCA3 ABCA4 ABTB3 ACHE ACKR1 ACOD1 ACY3 ADAMTS1 ADAMTSL3 ADCY9 ADGRG1 ADGRG5 ADGRL1 AFAP1 AFAP1L1 AFF3 AGRN AHSP AIF1 AJUBA ALDH1A1 ALDH1A2 ALDH3A1 ALOX12 ALS2CL ANKRD22 ANO3 APOA1 APOC1 APOC2 APOE AQP1 AQP9 ARHGEF25 ARL4A ARL9 ART4 ARX ATOH8 ATP1B2 ATP9A AUNIP AVIL AXL B3GNT5 B4GALNT4 B4GALT4 B4GALT6 BACE2 BANK1 BATF2 BCL11A BCL2L14 BCO1 BHLHA15 BMP7 BST2 C1QA C1QB C1QC C3 CADM3 CALCA CALCB CALHM6 CAMP CAVIN2 CAVIN3 CCBE1 CCDC102A CCDC125 CCDC68 CCDC85C CCDC92 CCDC9B CCL17 CCL24 CCM2L CCNF CCNJL CD24 CD27 CD7 CD79B CD86 CD96 CDC25A CDC42EP5 CDCA2 CDCA7 CDCA7L CDH17 CDH2 CDT1 CEBPE CFB CGAS CGN CHAF1A CHRNA9 CIMAP1B CKS1B CLEC1B CLEC4D CLTRN CLU CMPK2 CMTM8 CNN3 COL4A1 COL4A2 COL5A1 CPEB1 CRISP1 CSRP2 CTNNAL1 CXCL10 CXCL5 CYBB DAB2 DACH1 DCSTAMP DCTD DDC DDX4 DDX60 DENND2C DENND2D DGAT2 DGKG DHX58 DIPK1C DKKL1 DLK1 DMKN DNA2 DNASE2B DNMT3B DNMT3L DNPH1 DOCK6 DSP DTL DTX3L DUSP14 DUSP2 E2F2 E2F8 ECT2L EDNRA EGFL7 EHD3 ELANE ELOVL6 EMP2 EPB41L4B EPOR EPSTI1 EPX ERLN ERMAP ESAM ESCO2 ETS1 EXO1 EXOC3L2 EXOC3L4 F11R F13A1 F2RL3 FADS2 FAM110C FAM20A FAM78A FBXO5 FCGR1A FERMT2 FEZ1 FFAR4 FGF2 FGF3 FHIP1B FHL1 FHL2 FIGNL1 FLRT3 FLT1 FLT3 FRAT2 FUT8 FZD4 GARNL3 GBP3 GBP4 GBX2 GFI1B GFRA2 GINS1 GIPC2 GJB3 GLOD5 GLRX GNB4 GNG11 GOLM2 GP1BB GP5 GP6 GP9 GPM6A GPR160 GPR162 GPR174 GPR34 GPRC5C GRAP GRIA3 GRK3 GRTP1 GSTA2 GUCY1A1 GUCY1B1 GYPA H2AC4 HEBP2 HELLS HIPK3 HMGN1 HMGN3 HOOK1 HOXA5 HOXA7 HP HPSE HSD11B2 HSD17B1 HSH2D HTRA1 ICOS IFI44 IFIH1 IFIT1 IFIT2 IFIT3 IFITM3 IFNB1 IFRD2 IGFBP4 IGFBP5 IL15RA IL18BP IL27RA IL6R INF2 INKA2 INPP5J IRAG1 IRF6 IRF7 IRF8 IRGM ISG15 ISG20 ITIH5 JAKMIP1 KALRN KCNA6 KCNIP3 KCNJ5 KCNK12 KDR KEL KIF15 KLF1 KRT10 LAX1 LAYN LBP LCK LCN2 LDHB LHFPL1 LIFR LIN7B LMNB1 LMO1 LMO2 LRG1 LRR1 LRRK2 LSP1 LTBP1 LTF LY6E LY6G6F LY86 LYPD6 MAF MAP3K1 MAP3K9 MATN1 MC5R MCEMP1 MCM10 MCM5 MCM7 MDFI MEF2C MEFV MEIS2 MEX3A MFSD2B MGST1 MGST2 MLF1 MMP14 MMP7 MMP8 MMRN1 MND1 MOGAT2 MPEG1 MPL MPO MPPED2 MS4A14 MS4A3 MS4A4A MS4A7 MSH6 MTFR2 MTHFR MTSS2 MTUS1 MUC13 MX1 MX2 MYB MYBL2 MYCT1 MYL10 MYOM1 NCAM1 NCAPD2 NCOA1 NDRG2 NEFH NHLH1 NID1 NKG7 NKX2-3 NLRC5 NOD1 NR1I3 NRARP NRG1 NRGN NRXN2 NSL1 NT5C1B NUP210 NXPE2 OAS2 OAS3 OASL OLFM4 OLFML2B OPHN1 P2RY13 PA2G4 PADI4 PAK1 PARM1 PARP12 PARP14 PARP8 PAWR PDGFRB PELI2 PF4 PHGDH PHLDA2 PHLDA3 PIGA PKD2L1 PKIA PLAC8 PLD4 PLK1 PLPPR3 PLS1 PLXNA2 PLXNA4 PLXNC1 PML PODXL POLN POMGNT2 PPBP PPIF PRDM16 PRDM5 PRG3 PRKCH PROM1 PROSER2 PRR5L PRSS16 PRSS41 PRSS57 PRTN3 PTPN13 PTPRCAP PTPRG PTPRT PXYLP1 RAB4A RABGAP1L RAD51B RAMP1 RASD1 RASGEF1B RASGRP2 RBP4 RBPMS RBPMS2 RCOR2 RCVRN REEP6 RGS3 RHAG RIGI RIMS4 RIPOR3 RNF144A RNF213 ROBO3 RPRML RSAD2 RTP4 RYK RYR3 S100A5 SAMHD1 SASH1 SAXO6 SCEL SCNN1A SCRG1 SELL SELP SERPINB10 SERPINE2 SERPINF1 SGK3 SH2D5 SH3TC1 SHANK3 SHMT1 SIGLEC1 SIK1 SKAP1 SLA2 SLAIN1 SLAMF1 SLC11A1 SLC12A2 SLC12A5 SLC14A1 SLC14A2 SLC24A5 SLC25A27 SLC32A1 SLC35D3 SLC35F2 SLC38A5 SLC40A1 SLC43A1 SLC44A4 SLC6A13 SLC6A8 SLC7A7 SLCO2B1 SLCO3A1 SLFN12 SLIT2 SMAD3 SMIM5 SNCG SOX14 SOX4 SOX6 SOX7 SP140 SPINK2 SPINT2 SPNS2 SPRY1 SPTA1 ST3GAL6 STAB1 STAG3 STARD10 STAT2 STXBP6 SYNE1 SYT13 SYTL2 TAC4 TACSTD2 TBKBP1 TBXA2R TCEAL8 TFR2 TGFBR3 TGM2 THBS1 THEMIS2 THSD1 THY1 TICRR TIE1 TIMELESS TIMP3 TKTL1 TLR7 TMEM108 TMEM120B TMEM171 TMEM176A TMEM176B TMEM26 TMEM98 TMOD1 TNFAIP2 TNFRSF11B TNFRSF12A TNFRSF1A TOP2A TOX TPSAB1 TRAF4 TREML1 TREX1 TRIM6 TRIP13 TRIP6 TRNP1 TRPC6 TSPAN18 TSPAN32 TSPAN33 TSPAN8 TST TTLL13 TUBB2B UBASH3A UBE2L6 UFSP1 UGT1A10 UHRF1 UNC93B1 USP18 VAV3 VCAN WWTR1 XAF1 XDH XK YAP1 ZBP1 ZBTB16 ZC3H12D ZCCHC2 ZDHHC22 ZFPM1

Column: mmc3.xlsx-Data_file_S2_tab_3-Unnamed_18
Caption: Figure S1A. The most consistently dysregulated genes (absolute log2FC > 1.0, Padj. < 10−5; **Table S2**)  Table S2. “limma”-output of top differentially expressed probes for all contrasts
Genes (751): AARS1 ABCA4 ABTB3 ACHE ACOD1 ACOXL ACP5 ACSL3 ACY3 ADAM19 ADAMTS1 ADAMTSL3 ADCY9 ADGRG1 ADGRG5 ADGRG6 ADGRL4 ADTRP AFAP1 AFAP1L1 AFF3 AHNAK2 AHSP AIF1 AJUBA ALDH1A1 ALDH1A2 ALOX12 ALS2CL ANGPT1 ANGPTL4 ANLN ANO3 APOA1 APOC1 APOC2 APOE AQP1 AQP9 ARHGEF25 ARHGEF5 ARL4A ARL9 ART4 ARX ASB2 ASF1B ASGR2 ASPM ATAD5 ATF5 ATOH8 ATP1B2 ATP9A AUNIP AURKA AVIL AWAT1 AXL B3GNT5 B4GALNT4 B4GALT4 BACE2 BANK1 BARD1 BATF2 BATF3 BCAR3 BCAT1 BCL11A BCL2L14 BCO1 BEX1 BHLHA15 BIRC5 BORA BRCA2 BUB1 BUB1B C1QA C1QB C1QC CALCA CALHM6 CAMP CAPN3 CARD6 CAVIN2 CAVIN3 CCBE1 CCDC102A CCDC18 CCDC85C CCDC92 CCDC92B CCL17 CCL24 CCM2L CCNA2 CCNB1 CCNB2 CCNE1 CCNF CCNJL CCR3 CD27 CD3D CD69 CD7 CD79B CD96 CDA CDC20 CDC25A CDC25C CDC42EP5 CDC45 CDC6 CDCA2 CDCA3 CDCA5 CDCA7 CDCA7L CDCA8 CDH1 CDH17 CDK1 CDKN2A CDKN2B CDR2L CDT1 CEBPE CENPE CENPH CENPK CENPN CENPP CENPS CFB CGAS CH25H CHAF1A CHRNA9 CHTF18 CIT CKAP2 CKAP2L CKS1B CLDN11 CLEC10A CLEC1B CLMP CLSPN CLTRN CLU CMPK2 CMTM8 CNN3 COL27A1 COL4A1 COL4A2 COL5A1 COLEC11 COX6A2 CPEB1 CREB5 CRISP1 CRISP3 CSF1 CSRP2 CSTF2 CTNNAL1 CTPS1 CTSC CTSK CXCL10 CXCL5 CXCR2 CXCR3 CYBB CYP51A1 CYSTM1 DCK DCSTAMP DCTD DDX4 DDX60 DENND2C DENND4A DEPDC1 DEPDC1B DGKG DHX58 DIPK1C DKC1 DKKL1 DLGAP5 DLK1 DMKN DNA2 DNASE2B DNMT3B DNPH1 DSCC1 DSP DTL DTX3L DTYMK DUSP14 DUSP2 E2F2 E2F7 E2F8 ECT2L EDNRA EEF1A2 EGFL7 EHD3 EIF2AK2 ELANE ELOVL6 EME1 EMP2 ENDOU ENO2 EPAS1 EPB41L4B EPOR EPSTI1 ERCC6L ERLN ERMAP ERV3-1 ESCO2 ESPL1 ESYT2 ETS1 ETV1 EXO1 EXOC3L2 EZH2 F11R F13A1 F2RL3 FABP3 FADS2 FAM110C FAM20A FAM78A FANCA FANCD2 FANCI FBXO5 FCGR1A FDPS FERMT2 FFAR4 FGF2 FGF3 FGFR1 FHIP1A FHIP1B FIGNL1 FLRT3 FOXM1 FRAT2 FRZB FUT8 FZD4 G0S2 GALR3 GARNL3 GBP3 GBP4 GBX2 GCAT GEM GEMIN6 GFI1B GFRA2 GINS1 GJB3 GLOD5 GLS GOLM2 GP1BB GP5 GP6 GP9 GPC1 GPR162 GPR174 GPR34 GPRC5C GPX3 GRAP GRIA3 GRK3 GRTP1 GSTM2 GTSE1 GUCY1A1 GUCY1B1 GYPA H1-1 H2AC15 H2AC4 H2BC3 H3C8 H4C3 HAO1 HASPIN HEBP1 HEBP2 HECW2 HELLS HGF HIRIP3 HMGB2 HMGB3 HMGN1 HMGN2 HMGN3 HOOK1 HOXA5 HOXA7 HPSE HSD11B2 HSD17B1 HSH2D HTRA1 ICOS ID3 IDI1 IFI44 IFIH1 IFIT1 IFIT2 IFIT3 IFITM3 IFNB1 IFRD2 IGF2R IGFBP4 IGFBP5 IGSF3 IL15RA IL18BP IL27RA IL4I1 INA INCENP INHBA INSYN1 IPMK IQGAP3 IRAG1 IRF4 IRF6 IRF7 IRGM IRX3 ISG15 ISG20 ITGAX ITIH5 ITK IVL JAKMIP1 JPT2 KALRN KCNA6 KCNIP3 KCNJ5 KCNK12 KDELR3 KDR KEL KIF11 KIF15 KIF18A KIF18B KIF1A KIF20A KIF20B KIF22 KIF2C KIF4A KLF1 KMO KNL1 KNTC1 KRT10 L1CAM LAX1 LAYN LBP LCK LDHB LHFPL1 LIFR LILRA6 LIN9 LMNB1 LMO2 LRR1 LTBP1 LTBP3 LY6E LY6G6F LY86 LYPD6 MAD2L1 MAF MAP6 MATN1 MBNL3 MC5R MCM10 MCM2 MCM4 MCM5 MCM6 MCM7 MDFI MDGA1 MEF2C MEIS2 MELK MEX3A MFSD2A MFSD2B MGLL MGST2 MIS18BP1 MKI67 MLKL MMP7 MMRN1 MND1 MOGAT2 MPEG1 MPL MPO MPPED2 MREG MS4A3 MS4A4A MS4A7 MSH6 MTFR2 MTHFR MTSS2 MTUS1 MUC13 MUC6 MX1 MX2 MXD3 MYB MYBL2 MYCT1 MYL10 MYL6B MYOM1 NASP NCAM1 NCAPD2 NCAPG2 NCAPH NDRG2 NEFH NEIL3 NEK2 NFXL1 NHLH1 NID1 NINL NKG7 NKX2-3 NLRC5 NOD1 NOLC1 NOTCH3 NPL NR1I3 NRARP NREP NRGN NRXN2 NSL1 NT5C1B NT5DC2 NTRK2 NUF2 NUP210 NUSAP1 NXPE2 OAS2 OAS3 OASL OCSTAMP OIP5 OLFM4 OLR1 OPHN1 OTUB2 P2RY10 P2RY13 PA2G4 PAK1 PARM1 PARP12 PARP14 PARP8 PARP9 PARVB PASK PAWR PBK PCLAF PDCD1LG2 PDE4D PDGFRB PF4 PHGDH PHLDA2 PHLDA3 PIMREG PKD2L1 PLA2G7 PLAC8 PLD4 PLET1 PLK1 PLK4 PLPPR3 PLS1 PLXNA2 PLXNA4 PMF1 PML POC1A PODXL POLD2 POLE POLQ POMGNT2 PPAT PPBP PPIF PRDM16 PRDM5 PRIM1 PROSER2 PRR11 PRSS16 PRSS41 PRSS57 PRTN3 PSMC3IP PTPN13 PTPRCAP PTPRT PXYLP1 RAB4A RABGAP1L RAD51 RAD51AP1 RAD51B RAD54B RAD54L RALGPS2 RAMP1 RAMP3 RASD1 RASGRP2 RBP4 RBPMS RBPMS2 RCOR2 RCVRN REEP6 RHAG RIGI RIMS4 RIPOR3 RMI2 RNF213 ROBO3 RRM1 RRM2 RSAD2 RTP4 RUMY1 RYK S100A5 SAPCD2 SATB1 SAXO6 SCD SCEL SCN10A SCN3A SCNN1A SELP SEMA7A SERPINE2 SERPINF1 SETD4 SGO1 SH2D5 SH3TC1 SHANK3 SHCBP1 SHMT1 SIGLEC1 SIK1 SKA1 SKA3 SKAP1 SKP2 SLA2 SLC12A2 SLC12A5 SLC14A1 SLC14A2 SLC24A5 SLC25A27 SLC28A3 SLC32A1 SLC35D3 SLC35F2 SLC36A2 SLC38A5 SLC43A1 SLC44A4 SLC6A13 SLC6A8 SLC7A2 SLCO3A1 SLFN12 SLIT2 SLPI SMAD3 SMC2 SMIM5 SMTN SNCG SOX14 SOX4 SOX6 SOX7 SP100 SPAG5 SPC24 SPINK2 SPNS2 SPRY1 SPTA1 ST3GAL6 ST8SIA1 STAB1 STAG3 STARD10 STAT2 STIL STK26 STMN1 STMN2 STXBP6 SUCNR1 SUV39H2 SYTL2 TAC4 TACC3 TACSTD2 TAF5 TBKBP1 TBXA2R TCEAL7 TCEAL8 TEDC1 TFR2 TGFBR3 TGM2 THBS1 THEMIS2 THSD1 TICRR TIE1 TIGIT TIMELESS TIMP1 TIMP3 TIPIN TK1 TLR2 TLR7 TMEM108 TMEM171 TMEM176A TMEM176B TMEM26 TMEM89 TNFRSF11B TNFRSF12A TNFRSF18 TNFSF10 TOP2A TOX TPSAB1 TRAF4 TRAIP TREML1 TREX1 TRIM59 TRIM6 TRIP13 TRIP6 TROAP TRPC6 TSPAN18 TSPAN32 TSPAN33 TSPAN7 TSPAN8 TTK TTLL13 UBASH3A UBE2C UBE2L6 UFSP1 UHRF1 UPP1 USP18 VAMP4 VAV3 WFS1 WNT9A XAF1 XK XRCC3 XRRA1 YAP1 ZBP1 ZBTB16 ZDHHC22 ZFPM1 ZNF296 ZWILCH

Column: mmc3.xlsx-Data_file_S2_tab_4-Unnamed_18
Caption: Figure S1A. The most consistently dysregulated genes (absolute log2FC > 1.0, Padj. < 10−5; **Table S2**)  Table S2. “limma”-output of top differentially expressed probes for all contrasts
Genes (462): ABAT ABCC5 ABLIM1 ABTB2 ABTB3 ACOXL ACP3 ACP5 ADAM19 ADAM8 ADAMTS9 ADGRE1 ADM ADTRP AFP AGO2 ALDH1A2 ALDH3A1 ALOX12 ALOX15 AMIGO2 ANGPT1 ANGPTL6 ANKLE1 ANKRD22 ANLN APP ARG1 ARG2 ARNT2 ARRDC4 ASB2 ASF1B ASGR2 ASPM ASPRV1 ATF5 ATP1A3 ATP6V0D2 AWAT1 AZIN2 BATF3 BCAT1 BEX1 BIRC5 BOK BRIP1 BST1 BUB1 BUB1B C3 CABLES1 CABP5 CALCB CAPN3 CASS4 CCDC92B CCL1 CCL24 CCL8 CCNA2 CCNB1 CCNB2 CCR2 CCR3 CCR5 CD14 CD177 CD200 CD226 CD24 CD36 CD52 CDC25C CDCA2 CDCA3 CDCA5 CDCA8 CDH1 CDH17 CDK1 CDK20 CDKN3 CDR2L CEBPA CELSR1 CELSR3 CENPE CENPH CENPI CENPM CENPS CH25H CHCHD10 CHPF CHST13 CHSY1 CHTF18 CITED1 CKAP2 CKAP2L CKAP4 CKS1B CLEC1B CLEC5A CLMP CLSPN CLU COX6A2 CPB1 CPNE7 CPNE8 CRISP1 CRISP3 CRISPLD2 CTSK CTSL CX3CR1 CXCL3 CXCR1 CXCR2 CXCR4 CYB561 CYP51A1 CYSTM1 DAB2IP DACH1 DCAF12L2 DEPDC1 DEPDC1B DGAT2 DLGAP5 DMXL2 DPEP2 DSCC1 DUSP2 E2F7 EBI3 ECT2 ECT2L EEF1A2 EGLN3 EGR4 EPAS1 EPHA3 ERCC6L ESCO2 ETV1 ETV4 EXO1 EYA2 F10 F2RL3 F3 F5 F7 FADS2 FAM20C FANCB FANCI FASN FBXO5 FCGR2B FDFT1 FDPS FFAR2 FFAR4 FHIP1A FIGNL1 FLRT2 FLT1 FN1 FNDC5 FOXM1 FPR1 FPR2 FSTL1 FUT7 FUT8 FXYD4 G0S2 GADD45A GCAT GCNT2 GDA GEM GFRA2 GJA1 GLIPR2 GNAI1 GPAT3 GPC1 GPNMB GPR132 GPX3 GRINA GSTM2 HCAR2 HEBP1 HECW2 HGF HID1 HILPDA HK3 HLX HMGCR HMGCS1 HSD17B10 HSD17B7 HTR2B HTRA1 ICA1L ID1 IDI1 IL1A IL1B IL3 IL36G IL4I1 IL6ST IL7R INA INHBA INPP5J INSIG1 IPCEF1 IQGAP3 IRF4 IRX3 ITGAL ITGAX ITGB2 ITGB5 KBTBD11 KCNMB1 KCNN3 KIF11 KIF15 KIF18A KIF18B KIF1A KIF20A KIF20B KIF22 KIF2C KIF4A KLF4 KLF5 KLK8 KNL1 KNSTRN LAPTM4B LCN2 LGMN LIMS2 LIPA LITAF LMO1 LRP1 LRR1 LRRC32 LSS LTB LTB4R LTF LYPD6 LYPD6B LZTS3 MAD2L1 MAFB MAOB MAP6 MAPK13 MCEMP1 MCF2L MCM5 ME1 MELK MFHAS1 MGLL MGST1 MIS18BP1 MKI67 MMP12 MMP13 MMP19 MMP7 MMP8 MMP9 MNS1 MRC1 MSMO1 MTMR7 MTUS1 MXD3 MYB NCAPD2 NCAPH NECTIN2 NEIL3 NEK2 NFIL3 NFKBIA NPL NQO1 NREP NRG4 NRN1 NRP2 NSDHL NSG1 NT5DC2 NT5E NUF2 NUPR1 NUSAP1 NXNL2 OCSTAMP OLFML2B OLR1 ORM1 OTOP1 P2RY10 PADI4 PAPSS2 PBK PCLAF PDCD1LG2 PDE4B PDLIM1 PDPN PERP PGLYRP1 PGLYRP2 PI16 PIMREG PKDCC PKP1 PKP2 PLAC8 PLBD1 PLCB1 PLIN2 PLK1 PLK2 PLPP3 POLE PPARG PPP1R3G PRAM1 PRC1 PREX1 PRIM1 PSAP PSTPIP1 PTGER2 RAB3IL1 RAB40B RACGAP1 RAD51AP1 RAD54B RAD54L RALGDS RBP4 RBPMS RCN3 RGCC RGL1 RGS13 RGS18 RHOU RNASE12 RNASE6 RNF144A RORA RRM1 RRM2 RS1 RUFY4 S100A8 S100A9 SAPCD1 SAPCD2 SCD SCD5 SCIN SCN3A SCPEP1 SDC1 SDC4 SELL SEMA4A SEMA7A SERPINB10 SFMBT2 SFXN5 SGO1 SHC4 SHCBP1 SHMT1 SKA1 SKA3 SLAMF1 SLC22A3 SLC30A4 SLC36A2 SLC7A11 SLC7A2 SLPI SMC2 SORT1 SOX4 SPAG5 SPC25 SPHK1 SPINT2 SQLE SQOR ST14 ST6GALNAC1 ST8SIA1 STARD4 STC2 STMN1 STMN2 SUCNR1 SYT13 TACC3 TCEAL7 TGM2 THY1 TICRR TIGIT TIMP1 TIMP2 TK1 TKTL1 TLR2 TM7SF2 TMEFF2 TMEM233 TMEM26 TNFRSF11B TNFRSF1A TNFRSF9 TOP2A TPSAB1 TPX2 TREML1 TRIB2 TRIP13 TROAP TSLP TSPAN7 TST TTK UHRF1 UPP1 VSIR WFS1 WWC1 XDH

Column: mmc3.xlsx-Data_file_S2_tab_5-Unnamed_18
Caption: Figure S1A. The most consistently dysregulated genes (absolute log2FC > 1.0, Padj. < 10−5; **Table S2**)  Table S2. “limma”-output of top differentially expressed probes for all contrasts
Genes (778): ABAT ABCA3 ABCA4 ABCA5 ABCC5 ABCD2 ABLIM1 ACHE ACKR1 ACOD1 ACP3 ACTC1 ACY3 ADAMTS1 ADAMTSL3 ADAP2 ADCY9 ADGRG1 ADGRG5 ADGRL1 ADK ADRB2 AFAP1 AFAP1L1 AFF3 AGRN AHSP AIF1 AJUBA ALDH1A1 ALDH1B1 ALDH3A1 ALDH3B1 ALOX12 ALS2CL AMOT ANKRD22 ANKRD55 ANO3 ANXA3 APOA1 APOBEC1 APOC1 APOC2 APOE AQP1 ARAP2 ARG2 ARHGAP20 ARHGEF25 ARID3A ARL4A ARL9 ARRDC4 ARSB ART4 ARX ASB11 ASB17 ASPRV1 ASS1 ATP13A4 ATP1B2 ATP2B1 ATP8A2 ATP8B4 ATP9A AUNIP AVIL AXL B3GNT5 B3GNT9 B4GALNT4 B4GALT4 B4GALT6 BACE1 BACE2 BATF2 BCL11A BCL2L14 BCL3 BCL6 BHLHA15 BMP7 BMX BST1 BST2 C1QC C3 CABYR CADM3 CALCA CALCB CALHM6 CAMP CASK CASP4 CASZ1 CAVIN2 CAVIN3 CCDC102A CCDC125 CCDC68 CCDC85C CCDC92 CCDC9B CCL1 CCL17 CCL8 CCM2L CCN1 CCNJL CCR5 CD14 CD177 CD24 CD27 CD28 CD300C CD38 CD3G CD52 CD68 CD7 CD79B CD83 CD86 CD96 CDC42EP5 CDCA7 CDH2 CDK20 CEBPA CEBPD CEBPE CELSR3 CFB CGN CHRNA9 CIMAP1B CKAP4 CLDN15 CLDN20 CLEC1B CLEC4D CLEC4E CLEC6A CLEC7A CLEC9A CLNK CLTRN CLU CMPK2 CMTM8 CNN3 COL4A1 COL4A2 COL5A1 COX6A2 CP CPB1 CPNE7 CPT1B CRIP1 CRISPLD2 CSF1R CTNNAL1 CTSH CTSS CTTNBP2NL CX3CR1 CXCL10 CXCL3 CXCL5 CXCR2 CXCR4 CYB561 CYBB DAB2 DACH1 DDC DDR1 DDX60 DENND2A DENND2C DENND2D DGAT2 DGKG DGKI DHX58 DIO2 DKKL1 DLG2 DLK1 DMKN DNA2 DNAH8 DNAJA4 DNASE2B DNMT3B DNMT3L DNPH1 DOCK1 DOCK4 DOCK6 DPEP2 DRAM1 DSE DSP DTX3L DUSP14 DUSP18 DUSP2 E2F2 EBI3 ECT2L EDNRA EGFL7 EGLN3 EGR4 EHD3 ELANE ELL2 ENPP5 EPAS1 EPB41L4B EPHA3 EPHA5 EPHX4 EPSTI1 EPX ERLN ERMAP ESAM EVL EXOC3L2 EXOC3L4 F10 F11R F13A1 F5 F7 FABP4 FABP5 FAM110B FAM110C FAM20A FAM234B FAM78A FAP FCGR1A FCGRT FERMT2 FEZ1 FFAR2 FGF2 FGF3 FHIP1B FHL1 FHL2 FKBP9 FLT1 FLT3 FMNL3 FPR1 FPR2 FRAT2 FRMPD1 FSTL1 FUT8 FXYD4 GARNL3 GBP3 GBP4 GBX2 GCNT2 GDA GFI1B GIPC2 GJB3 GLOD5 GLRX GNB4 GNB5 GNG11 GP1BB GP6 GP9 GPAT3 GPC3 GPM6A GPR132 GPR160 GPR174 GPR176 GPR34 GPR84 GPRC5B GRAP GRIA3 GRINA GRK3 GRM2 GRTP1 GSTA2 GSTT1 GUCA2A GUCY1A1 GUCY1B1 GUSB GYPA HCAR2 HCK HEY1 HIPK3 HK3 HLX HMGN1 HMGN3 HOOK1 HOXA5 HOXA7 HOXA9 HP HPGDS HPSE HSD11B2 HSD17B1 HSH2D ICOS ID1 IFI44 IFIH1 IFIT1 IFIT2 IFIT3 IFITM3 IFNB1 IGF1 IGF1R IGFBP4 IGFBP5 IGSF6 IL13RA1 IL15RA IL18 IL18BP IL27RA IL33R IL36G IL6R IL6ST IMPA2 INF2 INKA2 INPP4B INPP5J INSC IPCEF1 IRAG1 IRAK3 IRF7 IRF8 IRGM ISG15 ISG20 ITGA4 ITGB5 ITIH5 JAKMIP1 JAML KALRN KAZN KCNA6 KCNIP3 KCNJ5 KCNK12 KCNN3 KCTD17 KDR KEL KLF1 KRT10 LAPTM4B LAX1 LBP LCK LCN2 LDHB LGMN LHFPL1 LIFR LIMD2 LIN7B LIPG LMO1 LMO2 LPAR1 LRG1 LRRC32 LRRK2 LSP1 LSS LTB LTBP1 LTF LY6E LY6G6D LY6G6F LY86 LYPD6B MAF MAFB MAOB MAP3K1 MAP3K9 MAP9 MAPK13 MATN1 MC5R MCEMP1 MDFI ME1 MEF2C MEFV MEIS2 MEIS3 MERTK MEX3A MFSD2B MGST1 MGST2 MLF1 MMP13 MMP14 MMP8 MMP9 MMRN1 MNS1 MOGAT2 MPEG1 MPHOSPH8 MPL MPND MPO MS4A14 MS4A2 MS4A3 MS4A4A MS4A7 MSR1 MTHFR MTSS2 MTUS1 MX1 MX2 MYCT1 MYL10 MYOM1 NCAM1 NCOA1 NDRG2 NEB NEFH NHLH1 NHSL2 NKG7 NKPD1 NKX2-3 NLRC5 NOD1 NOD2 NOS3 NQO2 NR1I3 NRARP NRG1 NRG4 NRGN NRIP3 NRXN2 NT5E NUP210 NXPE2 OAS2 OAS3 OASL OLFM4 OLFML2B OPHN1 OTULINL P2RX7 P2RY13 PADI4 PAK1 PARM1 PARP14 PARP8 PAWR PDE10A PDE4B PDGFRB PDLIM1 PELI2 PERP PF4 PGLYRP1 PGLYRP2 PHGDH PHLDA2 PI16 PIGA PIK3R5 PKD2L1 PKIA PLA1A PLAC8 PLAU PLD4 PLEKHA6 PLPPR3 PLS1 PLXNA4 PLXNB2 PLXNC1 PNCK PNKP POLN POMGNT2 PPARG PPBP PRAM1 PRDM16 PRDM5 PREX1 PRG2 PRG3 PRKCH PRM1 PROCR PROM1 PROSER2 PRR5L PRSS16 PRSS41 PRSS57 PRTN3 PTGER2 PTPN13 PTPN22 PTPRCAP PTPRG PXYLP1 RAB40B RABGAP1L RAD51B RAMP1 RASA4 RASGEF1B RASGRP2 RASSF4 RBM47 RBPMS RBPMS2 RCOR2 RCSD1 RCVRN REEP6 RFLNB RGCC RGS12 RGS13 RGS3 RHAG RHOU RIGI RIPOR3 RNASE12 RNASE4 RND3 RNF144A RNF213 ROBO3 RPRM RPRML RSAD2 RSPO1 RTP4 RUFY4 RUNX1T1 RYK RYR3 S100A8 S100A9 SAA1 SAMHD1 SASH1 SBK1 SCEL SCIMP SCNN1A SCPEP1 SCRG1 SDC3 SDSL SELL SELP SEMA4A SERPINB10 SERPINE2 SGK3 SH2B2 SH2D5 SHANK3 SHE SHISA2 SHMT1 SIGLEC1 SIK1 SIPA1L1 SKAP1 SLA2 SLAIN1 SLAMF1 SLAMF7 SLAMF9 SLC11A1 SLC12A2 SLC12A5 SLC12A9 SLC14A1 SLC14A2 SLC15A3 SLC22A15 SLC25A27 SLC25A37 SLC28A2 SLC32A1 SLC35D3 SLC35F2 SLC37A1 SLC38A5 SLC40A1 SLC43A1 SLC44A4 SLC45A3 SLC5A11 SLC6A13 SLC6A8 SLC7A4 SLC7A7 SLCO2B1 SLCO3A1 SLFN12 SLIT2 SMAD3 SMIM1 SMIM5 SORT1 SOWAHC SOX14 SOX4 SOX6 SP140 SPCS3 SPINK2 SPINT2 SPNS2 SPRY1 SPTA1 SQOR ST3GAL6 STAB1 STAG3 STAMBPL1 STARD10 STAT2 STC2 STOM STXBP6 SYNE1 SYT13 SYTL2 SYTL3 TACSTD2 TAF9B TBC1D9 TBKBP1 TBXA2R TCEAL8 TCF4 TFEC TFR2 TGFBI TGFBR1 TGFBR3 TGIF1 TGM2 THBS1 THEMIS2 THSD1 THY1 TIAM2 TIE1 TIFA TIMELESS TIMP3 TKTL1 TLR7 TMEFF2 TMEM106A TMEM108 TMEM120B TMEM171 TMEM176A TMEM176B TMEM37 TMEM45A TMEM65 TMEM86A TMEM9 TMEM98 TMOD1 TNFAIP2 TNFAIP6 TNFRSF12A TNFRSF1A TNFSF8 TNNT3 TOX TPCN1 TPD52 TPSAB1 TRAF3IP3 TRAF4 TREM2 TREML1 TREX1 TRIB2 TRIM25 TRIM6 TRIP6 TRMT2B TRNP1 TRPC6 TSPAN18 TSPAN32 TSPAN33 TSPAN8 TST TTC39C TTLL13 TUBB2B UBASH3A UBE2E2 UBE2L6 UFSP1 UGT1A10 UNC5B UNC93B1 USP18 VAV3 VCAN VSIR VWA5A WWTR1 XAF1 XDH XK YAP1 ZBP1 ZBTB10 ZBTB16 ZC3H12D ZCCHC2 ZDHHC22 ZFPM1 ZNFX1
